Gene lists read by software from the paper's tables and supplementary files (Rummagene). Names were converted to human gene symbols, whatever the organism studied; row order is not kept.

Genes (18): ITGA7, PDE3B, RANBP17, SLC8A1, RAB31, MTCL1, PRKD3, LRBA, ZNF124, FANCL, ZC3H18, DPP10, DIAPH2, SVIL, RNF216, SEMA3C, RAB23, DNM3
Column: CCHTS-27-1371.nxml-Table_2-Host_Genes

Paper: PMC11327759
